Source: Rummagene, which extracts columns of genes from supplementary tables. Genes are given as human symbols even where the study used another organism, and not in the table's order.

Genes (7): PDLIM2, FBXO32, CBLB, WWP1, PJA2, CUL4B, TRIM28
Column: 11033_2025_Article_10976.nxml-Table_5-Enzyme_E3

Paper: PMC12408723
